Source: Rummagene, which extracts columns of genes from supplementary tables. Genes are given as human symbols even where the study used another organism, and not in the table's order.

Genes (92): SSRP1 KIF4A RRM1 KIF2C FOXM1 RFC4 OIP5 LMNB2 CCNA2 PLK1 FEN1 CDT1 TIMELESS CKS1B RFC5 CHEK1 MAD2L1 UBE2C BUB1B GMNN CCNB2 RRM2 LSM2 GINS2 MCM3 ASF1B MELK RAD51AP1 KIF18B CNOT12 MSH2 TRIP13 MCM6 SMC1A MCM4 ASPM MSH6 RFC2 CDKN3 KIF11 NASP DTL MYBL2 CENPM CDC45 CDC20 POLE2 VRK1 MCM5 CHAF1A MKI67 FANCI NCAPG2 RNASEH2A SMC2 CDC7 PCNA CENPF USP1 CENPA NUSAP1 TOP2A SMC4 MCM7 BUB1 CDCA8 DNAJC9 MCM2 CDC6 TUBB CENPU NCAPH KIF15 CCNB1 ZWINT AURKB PCLAF RFC3 DNMT1 MTHFD1 NUP205 PRIM1 BIRC5 RAD51 RACGAP1 PRC1 TYMS MCM10 GINS1 RANBP1 DLGAP5 TPX2
Column: gb-2009-10-12-r139-S3.xls-S_-_T-Gene_ID
Caption: file 2 is a table listing datasets used for MCM complex study. Additional file **3**  Additional file 3A table listing the 116 genes that occur in more than two of the six cohorts of subunits MCM1-MCM6, where each cohort contains 100 probesets with most correlation relative to the corresponding subunit  Click here for file

Paper: PMC2812946
